Paper: PMC13550047
Source: Rummagene, which extracts columns of genes from supplementary tables. Genes are given as human symbols even where the study used another organism, and not in the table's order.

Column: 10142_2026_2040_MOESM1_ESM.docx-1-Unnamed_0
Genes (29): ACSS1 ACSS2 ADH1A ADH1B ADH1C ADH4 ADH5 ALDH7A1 ALDOC ENO1 FBP1 GCK HK1 HK2 HK3 LDHAL6A LDHAL6B PDHA1 PDHA2 PDHB PFKP PGAM1 PGAM2 PGK1 PGK2 PGM2 PKLR PKM TPI1

Column: 10142_2026_2040_MOESM1_ESM.docx-1-Unnamed_1
Genes (29): ADH6 ADH7 AKR1A1 ALDH1A3 ALDH1B1 ALDH2 ALDH3A1 ALDH3A2 ALDH3B1 ALDH3B2 ALDH9A1 ALDOA ALDOB BPGM DLAT DLD ENO2 ENO3 FBP2 G6PC2 GALM GAPDH LDHB LDHC PCK1 PCK2 PFKL PFKM PGAM4

Column: 10142_2026_2040_MOESM1_ESM.docx-1-Unnamed_2
Genes (29): ACTN3 ADPGK APP ARL2 ARNT CBFA2T3 DDIT4 DHTKD1 EIF6 ENO4 EP300 FLCN FOXK1 FOXK2 G6PC1 GALK1 GAPDHS GIT1 GPD1 GPI HDAC4 HIF1A HKDC1 HTR2A IER3 IFNG IGF1 LDHA PGM1

Column: 10142_2026_2040_MOESM1_ESM.docx-1-Unnamed_3
Genes (29): INS INSR JMJD8 KAT2B LIPA MLST8 MLXIPL MTOR NCOR1 NUPR1 OGDH OGDHL OGT P2RX7 PFKFB1 PFKFB2 PPARA PPP2CA PRKAA1 PRKAA2 PRKACA PRKAG1 PRKAG2 PRKAG3 PRXL2C PSEN1 RPTOR SIRT6 SLC2A6

Column: 10142_2026_2040_MOESM1_ESM.docx-1-Unnamed_4
Genes (29): AAAS GCKR GNPDA1 GNPDA2 NDC1 NUP107 NUP133 NUP153 NUP155 NUP160 NUP188 NUP205 NUP210 NUP214 NUP35 NUP37 NUP42 NUP43 NUP50 NUP54 NUP58 SLC4A1 SLC4A4 STAT3 TIGAR TREX1 UCP2 ZBTB20 ZBTB7A

Column: 10142_2026_2040_MOESM1_ESM.docx-1-Unnamed_5
Genes (29): ABCB6 ADORA2B AGL AGRN AK3 AK4 ALG1 NUP62 NUP85 NUP88 NUP93 NUP98 PFKFB3 PFKFB4 PGM2L1 PGP POM121 POM121C PPP2CB PPP2R1A PPP2R1B PPP2R5D PRKACB PRKACG RAE1 RANBP2 SEC13 SEH1L TPR

Column: 10142_2026_2040_MOESM1_ESM.docx-1-Unnamed_6
Genes (29): ANG ANGPTL4 ANKZF1 ARPP19 ARTN AURKA B3GALT6 B3GAT1 B3GAT3 B3GNT3 B4GALT1 B4GALT2 B4GALT4 B4GALT7 BIK BPNT1 CACNA1H CAPN5 CASP6 CD44 CDK1 CENPA CHPF CHPF2 CHST1 CHST12 CHST2 CHST4 CHST6

Column: 10142_2026_2040_MOESM1_ESM.docx-1-Unnamed_7
Genes (29): CITED2 CLDN3 CLDN9 CLN6 COG2 COL5A1 COPB2 CTH CXCR4 CYB5A DCN DEPDC1 DPYSL4 DSC2 ECD EFNA3 EGFR EGLN3 ELF3 ERO1A EXT1 EXT2 FAM162A FKBP4 FUT8 G6PD GAL3ST1 GALE GALK2

Column: 10142_2026_2040_MOESM1_ESM.docx-1-Unnamed_8
Genes (29): GCLC GFPT1 GFUS GLCE GLRX GMPPA GMPPB GNE GOT1 GOT2 GPC1 GPC3 GPC4 GPR87 GUSB GYS1 GYS2 HAX1 HDLBP HMMR HOMER1 HS2ST1 HS6ST2 HSPA5 IDH1 IDUA IGFBP3 IL13RA1 IRS2

Column: 10142_2026_2040_MOESM1_ESM.docx-1-Unnamed_9
Genes (29): ISG20 KDELR3 KIF20A KIF2A LCT LHPP LHX9 MDH1 MDH2 ME1 ME2 MED24 MERTK MET MIF MIOX MPI MXI1 NANP NASP NDST3 NDUFV3 NOL3 NSDHL NT5E P4HA1 P4HA2 PAM PAXIP1

Column: 10142_2026_2040_MOESM1_ESM.docx-1-Unnamed_10
Genes (29): PC PDK3 PGLS PHKA2 PKP2 PLOD1 PLOD2 PMM2 POLR3K PPFIA4 PPIA PRPS1 PSMC4 PYGB PYGL QSOX1 RARS1 RBCK1 RPE RRAGD SAP30 SDC1 SDC2 SDC3 SDHC SLC16A3 SLC25A10 SLC25A13 SLC35A3

Column: 10142_2026_2040_MOESM1_ESM.docx-1-Unnamed_11
Genes (22): SLC37A4 SOD1 SOX9 SPAG4 SRD5A3 STC1 STC2 STMN1 TALDO1 TFF3 TGFA TGFBI TKTL1 TPBG TPST1 TXN UGP2 VCAN VEGFA VLDLR XYLT2 ZNF292
